Gene lists read by software from the paper's tables and supplementary files (Rummagene). Names were converted to human gene symbols, whatever the organism studied; row order is not kept.

Genes (26): ATM BCOR BIRC3 BRAF DDX3X DDX3Y EGR2 FBXW7 H1-4 ITPKB KIT KLHL6 KRAS MAPK1 MED12 MYD88 NOTCH1 NRAS PIK3CA POT1 RIPK1 SAMHD1 SF3B1 TP53 XPO1 ZMYM3
Column: 13045_2019_802_MOESM3_ESM.docx-0-Gene_name
Caption: or indels in regions of 27 genes reported as mutated in CLL (Additional file **3**)  Additional file 3: Table S2 HaloPlex SureDesign Report

Genes (26): ATM BCOR BIRC3 BTRC CHD2 CSDE1 DDX3X EGR2 FBXW7 H1-4 ITPKB KIT KRAS MAPK1 MED12 MYD88 NOTCH1 NRAS PIK3CA POT1 RIPK1 SAMHD1 SF3B1 TP53 XPO1 ZMYM3
Column: 13045_2019_802_MOESM7_ESM.xlsx-Foglio1-Gene
Caption: Additional file 2. Supplemental Data (Additional files 6 and **7**)  Additional file 7: Table S7. SNPs and mutations detected by Haloplex SureDesign Panel

Genes (8): ATM HAL INTS13 NOTCH1 POT1 SAMHD1 TP53 XPO1
Column: 13045_2019_802_MOESM2_ESM.docx-0-Gene
Caption: the Rawcopy package [6], and paired segments were defined for each patient (Additional file **2**)  Additional file 2. Supplemental Data (Additional files 6 and 7)

Paper: PMC6862808
